Source: Rummagene, which extracts columns of genes from supplementary tables. Genes are given as human symbols even where the study used another organism, and not in the table's order.

Genes (1327): AAR2, ABCC1, ABCF1, ACAP2, ACLY, ACO1, ACVR1B, ACVR2A, ACVR2B, ADAM23, ADAMTS10, ADAMTS12, ADAR, ADCK1, ADCK2, ADCY1, ADCY3, ADCY6, ADCYAP1, ADNP, ADNP2, ADPRS, ADRM1, ADSL, AFF3, AGBL5, AGRN, AHCY, AJUBA, AKT1S1, ALCAM, ALDH4A1, ALYREF, AMBRA1, AMMECR1, ANAPC16, ANAPC2, ANK3, ANKEF1, ANKHD1, ANKRD11, ANKRD23, ANKRD45, ANKRD50, ANKRD66, ANKS1A, ANO8, ANP32A, AP1AR, AP1G2, AP2A1, AP2A2, APC, AQP4, AQR, ARAP1, AREL1, ARF6, ARGLU1, ARHGAP11A, ARHGAP24, ARHGAP32, ARHGAP33, ARHGAP35, ARHGAP39, ARHGEF10, ARHGEF2, ARID1A, ARID1B, ARK2C, ARNT2, ARPC1A, ARSI, ART1, ARVCF, ASAP2, ASPHD2, ASPSCR1, ATP13A1, ATP13A2, ATP1A1, ATP2A2, ATP6V0A2, ATP9B, ATRIP, ATRNL1, ATXN2, ATXN7L2, ATXN7L3, AUP1, AVEN, B3GALT6, B3GAT3, B4GALNT4, BABAM2, BAG6, BAHCC1, BBS2, BCAR1, BCKDHB, BCL2L11, BCL2L12, BCL7B, BCL7C, BCL9, BCORL1, BEND3, BEND6, BEX2, BMF, BMP7, BNC1, BOC, BOD1, BORCS5, BRD2, BRD4, BRD7, BRI3BP, BRWD1, BSN, BTBD6, BTBD7, BTBD9, BTF3, C1QBP, C2CD2, C8A, CABIN1, CABLES1, CABLES2, CACFD1, CACNA1G, CACNA2D3, CACNB2, CACTIN, CAD, CADM3, CAGE1, CALM3, CAMSAP1, CAMTA2, CARM1, CASC3, CASKIN2, CASP9, CATSPER2, CBARP, CBX1, CBY1, CCDC120, CCDC124, CCDC157, CCDC167, CCDC30, CCDC34, CCDC40, CCDC50, CCDC6, CCDC71, CCDC71L, CCDC9, CCDC97, CCM2, CCNF, CCNI, CCNJL, CCNL2, CD247, CD5, CDC34, CDC42BPA, CDC42BPB, CDCA2, CDCA7L, CDH2, CDH24, CDK10, CDK16, CDK5RAP2, CDK9, CDKN2AIP, CDR2L, CELF1, CENPM, CEP126, CEP131, CEP135, CEP162, CEP78, CEP85, CFAP184, CFAP20, CFAP210, CHAF1A, CHD1, CHD3, CHD4, CHD7, CHERP, CHMP6, CHN1, CHRNA3, CHRNA4, CHRNA7, CHST10, CHST3, CHSY1, CHTF18, CHTF8, CIRBP, CKAP4, CLASP2, CLASRP, CLCN6, CLEC2L, CLINT1, CLMN, CLSTN1, CLXN, CNIH2, CNKSR2, CNKSR3, CNOT1, CNOT11, CNOT3, CNP, CNPY3, CNTROB, COA8, COG1, COLGALT2, COQ2, CORO7, COX18, COX4I2, CPLX1, CPNE2, CPSF1, CPSF4, CPSF7, CRADD, CROCC, CRTAC1, CRY1, CSNK1E, CSNK1G2, CSNK1G3, CSRNP3, CSTF1, CTBP1, CTDP1, CTNNB1, CTNNBIP1, CTNND1, CTTN, CTTNBP2, CUEDC1, CUL3, CUL4A, CUL7, CUX1, CXXC4, CYB5R5, CYP1B1, CYP26B1, DAGLB, DAZAP1, DBN1, DCAF1, DCC, DCP1A, DCTN1, DDHD2, DDI2, DDX23, DDX24, DDX25, DDX42, DDX54, DENND1A, DENND2A, DENND5A, DENND6B, DEPDC1B, DEPDC5, DET1, DEUP1, DGKZ, DHX30, DHX57, DHX9, DICER1, DIP2B, DISP1, DLEU7, DMWD, DNAH1, DNAJB14, DNAJC27, DNAJC30, DNLZ, DNMT1, DNTTIP1, DOC2A, DOCK10, DOCK7, DPF1, DPP9, DPY19L1, DQX1, DTX2, DTX3, DTX4, DVL2, DXO, DYNC1H1, DYNC1I1, DYNC2I1, DYNLL2, DYRK1B, DYRK3, E2F1, E2F3, E2F4, EDARADD, EDC3, EDC4, EDN3, EEFSEC, EFHB, EFNA5, EFNB1, EGLN2, EGR3, EHMT1, EHMT2, EID1, EID2, EID2B, EIF1, EIF1B, EIF4G1, EIF4G3, EIF5A, EIF5A2, ELAVL1, ELF2, ELK1, ELK4, EN2, ENDOV, ENOX1, ENOX2, ENTPD4, ENTR1, EP400, EPB41, EPHA7, EPHB2, ERBB4, ERBIN, ERI3, ESPL1, ETV3, EVL, EXOSC6, EXOSC8, EYA2, FABP5, FADD, FADS2, FADS6, FAF2, FAM110D, FAM117A, FAM117B, FAM133B, FAM171A2, FAM181A, FAM193B, FAM204A, FAM228B, FAM53A, FAM78B, FAM81A, FASN, FBXL16, FBXL17, FBXL18, FBXL20, FBXL22, FBXO16, FBXO31, FBXO45, FBXW5, FGF12, FGF17, FGFR1, FIGNL2, FJX1, FKBP4, FLII, FLOT1, FOXK2, FOXM1, FOXN3, FSD1L, FUS, FXR2, FXYD6, FYN, FZD2, FZD3, G3BP1, GABRA5, GABRE, GABRG1, GAL3ST4, GAR1, GART, GAS2, GASK1A, GBE1, GCC1, GCK, GDF6, GDPD1, GEMIN5, GEMIN7, GFER, GFRA1, GGA1, GGA3, GIGYF1, GIPC1, GIT1, GLI2, GLI3, GLRB, GMEB2, GNA11, GNB1L, GNB2, GNL1, GOLGA3, GOLM1, GORASP2, GPAM, GPR161, GPRC5C, GPS1, GRAMD4, GREB1, GRIPAP1, GRK6, GSDME, GSPT2, GSTO2, GTF2E2, GTF2IRD2, GTF3A, GTF3C1, GTPBP6, H1-10, H2AC12, H2AC13, H2AC7, H2AX, HAPLN3, HASPIN, HAUS8, HDAC5, HDDC3, HDHD5, HEATR1, HEBP1, HECTD3, HEPH, HERPUD2, HEXD, HGH1, HINT1, HIP1, HIPK2, HIVEP1, HJURP, HJV, HLCS, HMGCS1, HMGN1, HMGXB3, HNRNPA0, HNRNPAB, HNRNPD, HNRNPH3, HNRNPUL1, HNRNPUL2, HOMER1, HOMEZ, HPS4, HSCB, HSPA12A, HYOU1, IARS2, ICE1, ICMT, IER5L, IFFO1, IFITM2, IFNAR1, IFRD2, IFT140, IFT172, IFT22, IFT52, IFT54, IFT57, IGF2R, IGFBP5, IGFBPL1, IKZF4, IL17RD, IL18, IL20RB, ILKAP, IMPDH1, INAFM2, INO80B, INPPL1, INTS1, INTS5, IPMK, IPO8, IQCE, IQGAP3, IRAK1, IRF2BP1, IRF2BP2, IRS2, ITCH, ITFG2, ITGB3BP, ITPRIP, ITPRIPL1, IVNS1ABP, JAG1, JMJD4, JMJD7, JMJD8, JRK, KANSL1, KAT2A, KCNA5, KCNE5, KCNIP1, KCNJ12, KCNK10, KCNV1, KCTD18, KDM1A, KDM3B, KDM7A, KHSRP, KIF14, KIF24, KIF5C, KIF7, KLF11, KLF12, KLHL1, KLHL18, KLHL25, KLHL26, KLHL27, KLHL40, KLHL5, KLK6, KMT2A, KMT5A, KMT5C, KNOP1, KTN1, LACTB, LCA5, LCMT2, LDB1, LEMD2, LENG8, LETM1, LHX9, LIG1, LIG3, LINGO1, LLGL1, LMNB1, LMNB2, LMO3, LNX2, LOXL3, LPCAT1, LPL, LRFN1, LRFN3, LRIG1, LRIG3, LRP3, LRP4, LRP6, LRRC14, LRRC24, LRRC3B, LRRC46, LRRC47, LRRC4B, LRRC8A, LRRN2, LRTM1, LSM14A, LY75, LYAR, LZTS2, MAML2, MAML3, MAN1B1, MAP10, MAP1A, MAP1LC3A, MAP1S, MAP2K7, MAP3K10, MAP3K14, MAP3K4, MAP4, MAP7D1, MAPK7, MARK1, MARK4, MAST2, MATN1, MBLAC1, MBP, MCM3AP, MCM6, MCM7, MCPH1, MCRIP1, MDC1, MEAF6, MED12L, MED13L, MED25, MED26, MEN1, MEPCE, MEX3A, MFHAS1, MIA3, MIB1, MICU2, MIER1, MINPP1, MKNK2, MKS1, MLLT1, MLXIP, MMP17, MN1, MNT, MOCS3, MOGS, MON1B, MORN4, MPDZ, MPRIP, MROH8, MRPL14, MRPL43, MRPS15, MRPS26, MRPS5, MRPS6, MRPS7, MSANTD2, MSANTD3, MSI1, MSL2, MSTO1, MTCL2, MTDH, MTMR3, MTOR, MTSS2, MXRA7, MYEF2, MYL1, MYO15A, MYO9B, N4BP2, NAA40, NACC1, NANOS1, NBAS, NCAPD2, NCBP1, NCKAP5L, NCLN, NCOA6, NCOR2, NDNF, NECAB2, NEDD4, NEGR1, NEK9, NELFE, NENF, NEO1, NEXN, NFE2L1, NFKBIB, NFKBIE, NFKBIL1, NFRKB, NIPAL4, NISCH, NKAP, NKX6-2, NNT, NOL6, NOMO1, NOTCH2, NOTCH3, NOVA1, NPHP1, NPHP4, NPRL3, NR2C2, NR2F6, NRBF2, NRM, NSD2, NSD3, NSMCE3, NSUN2, NT5DC2, NTM, NTNG1, NUDC, NUMA1, NUMBL, NUP93, NUP98, NXT1, OGFOD3, OLFM2, OLIG3, ORMDL3, OSBPL11, OSBPL6, OSBPL7, P3H4, PABIR1, PABPN1, PACRG, PALD1, PAN3, PANK2, PAQR8, PARP6, PARP8, PASK, PATZ1, PAXIP1, PCBP1, PCBP3, PCDH15, PCDHGA5, PCIF1, PCNP, PCNT, PCNX3, PCP4L1, PCTP, PCYOX1, PCYOX1L, PDAP1, PDCD11, PDCD7, PDE3B, PDE7A, PDF, PDXP, PDZD8, PELI2, PELO, PELP1, PEX11B, PEX5, PEX6, PFDN5, PFKFB4, PFN4, PGAP3, PGLS, PGS1, PHAX, PHC2, PHF12, PHF14, PHF23, PHF7, PHKB, PHLDB1, PHOX2A, PHPT1, PHRF1, PHTF1, PI4K2A, PI4KB, PIAS2, PIAS4, PIEZO1, PIGS, PIK3C2B, PIK3R4, PIK3R5, PIM1, PIN1, PIP5K1C, PITPNB, PITPNM2, PKDCC, PKIA, PKIG, PKM, PLA2G15, PLA2G6, PLEKHA8, PLEKHH2, PLEKHJ1, PLEKHM2, PLSCR4, PLXNA3, PLXNB2, PODXL2, POGZ, POLD2, POLD3, POLE, POLR1G, POLR2D, POLR3B, POLRMT, POM121, POMC, POMGNT2, POMK, PPA2, PPDPF, PPFIBP1, PPM1G, PPP1R16A, PPP1R37, PPP2R2B, PPP2R3A, PPP4R1, PPP6R2, PPRC1, PRDM10, PRDM15, PRKRIP1, PRMT2, PROKR1, PROSER1, PRPF40B, PRR12, PRR7, PRRC1, PRTG, PSKH1, PSMG4, PTBP2, PTCH1, PTDSS2, PTGES3, PTK2, PTK7, PTMA, PTOV1, PTP4A2, PTP4A3, PTPN23, PTPRF, PTPRS, PTPRU, PUF60, PWWP2A, PXDN, PYGO2, QKI, QSOX2, R3HDM1, R3HDM2, RAB11B, RAB39B, RAB3B, RABEP2, RABL6, RALA, RALY, RAP2A, RAPGEF1, RASA1, RBFA, RBM15B, RBM19, RBM26, RBM4, RBP1, RCC2, RCE1, RCOR2, RDH5, RECQL, REPS1, REXO1, RFC1, RFC2, RFLNB, RFNG, RFT1, RFX3, RFX5, RFX7, RFXAP, RGMB, RGS12, RGS19, RHBDD2, RHNO1, RIC8B, RIMKLB, RMI2, RNASEH2C, RNF10, RNF130, RNF151, RNF166, RNF180, RNF187, RNF214, ROBO1, ROR2, RPAP1, RPL8, RPS19BP1, RPS6KA2, RPTOR, RPUSD2, RPUSD4, RRP12, RRP7A, RSBN1, RTL6, RTN4IP1, RTTN, RWDD2B, RWDD3, RXRA, SACK1D, SACS, SAE1, SAP30BP, SAPCD2, SART3, SAXO6, SBF1, SBK1, SCAF4, SCAF8, SCAMP4, SCAP, SCG2, SCLT1, SCMH1, SCN8A, SCRIB, SDAD1, SDF2L1, SEC16A, SEC23IP, SEC24B, SEC31A, SEC63, SECISBP2, SELENOW, SEMA3A, SEMA4C, SERF1A, SESN3, SETBP1, SETD1A, SETD5, SF1, SF3A2, SFMBT1, SFR1, SFRP1, SFRP2, SGCB, SGF29, SGSH, SH3BP5L, SH3GLB2, SH3KBP1, SH3RF1, SHC2, SHC4, SHD, SHISA4, SHROOM4, SIAH1, SIK2, SIKE1, SIRPA, SIX5, SLC10A4, SLC12A7, SLC1A2, SLC1A6, SLC24A3, SLC25A22, SLC25A27, SLC29A4, SLC2A10, SLC2A13, SLC2A6, SLC35E3, SLC35E4, SLC38A2, SLC39A3, SLC45A2, SLC4A3, SLC4A7, SLC61A1, SLC75A1, SLC7A10, SLC8A1, SLC8A3, SLC9B2, SLCO3A1, SLIT2, SLTM, SLX4, SMAD1, SMAP2, SMARCA4, SMARCC1, SMARCC2, SMARCD1, SMARCD3, SMC3, SMCHD1, SMCO4, SMIM11, SMO, SMOX, SMPD3, SMS, SND1, SNN, SNRK, SNRNP200, SNRNP40, SNRPC, SNX19, SNX33, SOBP, SOCS6, SORCS1, SOS1, SOS2, SOX12, SOX13, SOX4, SPAG16, SPAG6, SPAG9, SPATA1, SPATS2, SPECC1L, SPEN, SPG7, SPICE1, SPRED1, SPSB3, SQLE, SREBF1, SREBF2, SREK1IP1, SRRD, SRRM2, SRSF12, SRSF4, SRSF9, SSH1, SSH2, ST6GAL2, STARD3, STIL, STK11, STK33, STK38, STK40, STOX2, STRN4, STUB1, STX17, STX2, STX6, SUFU, SVOPL, SYNGAP1, SYT7, SYTL4, SYVN1, TACC2, TADA2A, TAF12, TAF5L, TAF6, TAFA5, TAMM41, TANC2, TARBP2, TBC1D14, TBC1D22B, TBC1D25, TBC1D5, TBC1D9B, TBCC, TBKBP1, TBL1XR1, TCF3, TCF7L2, TDP1, TEAD2, TEKTL1, TENM3, TENM4, TENT4B, TERF2, TESMIN, TET3, TEX261, TFDP1, TFG, TGIF2, TGM4, THAP11, THAP4, THOC3, THOP1, THRAP3, THSD7B, THUMPD2, TIGD3, TIGD5, TIMM50, TJAP1, TLE3, TLE4, TLNRD1, TM7SF3, TMCC2, TMED8, TMEFF1, TMEM101, TMEM108, TMEM115, TMEM131, TMEM151B, TMEM184B, TMEM220, TMEM231, TMEM265, TMEM39B, TMEM47, TMEM8B, TMOD2, TMUB1, TNFRSF19, TNFSF12, TNK2, TNRC18, TOB2, TOMM40, TOMM6, TONSL, TPD52L1, TRABD, TRAF2, TRAF3, TRAM2, TRIM2, TRIM28, TRIM44, TRIM68, TRMT44, TRMT61B, TRRAP, TSC2, TSC22D2, TSEN2, TSR3, TSSK2, TTC13, TTF2, TTPAL, TTYH3, TUBB3, TUBGCP6, TULP4, TUSC1, TUT7, TWSG1, TXLNB, TXNDC5, U2AF1, UBALD1, UBE2H, UBE2J2, UBE2M, UBE2O, UBE2R2, UBE3B, UBE4B, UBN2, UBP1, UBQLN1, UBQLN4, UBXN1, UCK1, UGGT2, UPF3A, USP19, USP20, USP21, USP30, USP31, USP33, USP36, USP42, USP47, USP48, USP54, USP6NL, UTP20, UXS1, VANGL2, VARS2, VAX2, VEGFB, VEZF1, VPS37B, VPS37C, VPS37D, VSIG10L, VWC2, WASF1, WASL, WBP1, WBP1L, WBP4, WDR17, WDR33, WDR35, WDR4, WDR41, WDR86, WDR91, WIPF2, WIPI2, WIZ, WLS, WTIP, WWP2, XPO6, XTBD1, XYLT2, YBEY, YBX3, YEATS2, YEATS4, YLPM1, YTHDF2, YWHAG, ZBTB1, ZBTB22, ZBTB34, ZBTB39, ZBTB48, ZBTB9, ZC3H12C, ZC3H4, ZC3H6, ZC3H8, ZDBF2, ZDHHC3, ZDHHC5, ZFAND3, ZFP2, ZFP41, ZFP91, ZFYVE9, ZKSCAN4, ZMIZ1, ZMYM4, ZMYND11, ZMYND19, ZNF318, ZNF423, ZNF483, ZNF496, ZNF568, ZSWIM8, ZYG11B
Column: pnas.2212578120.sd16.xlsx-cluster_5_expression-GENE
Caption: Dataset S16 (XLSX)  Click here for additional data file

Genes (1619): AAGAB, ABCA2, ABCA7, ABCG4, ABCG5, ABCG8, ABHD17C, ABLIM1, ABR, ACD, ACKR1, ACSL6, ACTC1, ACTN2, ACTR5, ACVR1, ADAM12, ADAM22, ADAMTS17, ADAMTS18, ADAMTS7, ADAMTS8, ADAT3, ADCY5, ADGRB2, ADGRB3, ADGRG1, ADGRL1, ADGRL3, AEBP2, AGAP1, AGAP3, AGL, AHCTF1, AHRR, AJAP1, AK4, AKAP13, AKNA, ALAD, ALDH1A2, ALDH1A3, ALPK1, ALPL, AMER2, AMFR, AMIGO1, AMIGO3, ANAPC13, ANGPTL6, ANK2, ANKFY1, ANKIB1, ANKRD1, ANKRD13A, ANKRD13D, ANKRD28, ANKRD6, ANKRD9, ANKS3, ANKZF1, ANO7, AP3B2, AP3M2, AP5Z1, APBA2, APC2, APCDD1, ARAP3, ARF3, ARHGAP21, ARHGAP29, ARHGAP36, ARHGAP44, ARHGEF19, ARHGEF4, ARID2, ARID3B, ARL5A, ARL6, ARMC10, ARMCX6, ARPP19, ARRB2, ARRDC4, ARSG, ART5, ARX, ASB2, ASIC2, ASPM, ASTN1, ASXL1, ATF5, ATF7IP, ATG2A, ATG2B, ATIC, ATL1, ATMIN, ATOH1, ATOSB, ATP2C1, ATP4A, ATP5F1D, ATP6V0E2, ATP6V1C2, ATP8B3, ATPSCKMT, ATR, ATXN1L, ATXN2L, AXIN1, AXIN2, AXL, AZIN2, B3GNT4, B4GALT3, BAIAP2L1, BANF1, BARHL1, BARHL2, BAX, BAZ2A, BBOF1, BCAN, BCAS1, BCL2L1, BEGAIN, BFSP1, BHLHE23, BICDL1, BICRAL, BLM, BLOC1S2, BLTP3B, BMP2K, BMP5, BMPR1A, BOLA2, BOLA3, BPHL, BRCA1, BRCA2, BRD1, BRD9, BRINP2, BRPF1, BRPF3, BRSK2, BTBD17, BTBD2, C1QL1, C1QTNF4, C2CD3, CABYR, CACHD1, CACNA1A, CACNA1B, CACNA2D2, CACNB1, CACNB3, CACNG4, CACNG5, CACNG7, CADM4, CADPS, CADPS2, CALB2, CALN1, CALY, CAMK1, CAMK2N2, CAMKV, CAMTA1, CANT1, CAP1, CAP2, CAPN15, CARNS1, CASKIN1, CASP8AP2, CATSPERD, CBLN1, CCDC13, CCDC136, CCDC149, CCDC158, CCDC170, CCDC177, CCDC61, CCDC85C, CCDC88C, CCDC92, CCKBR, CCNB2, CCNK, CCNYL1, CCSAP, CD276, CDC42EP5, CDH13, CDH20, CDH22, CDH4, CDH8, CDK13, CDK14, CDK17, CDK2AP1, CDK5R2, CDK5RAP3, CDS2, CDYL2, CECR2, CELF2, CELF3, CELF5, CELSR1, CELSR2, CELSR3, CENPB, CEP112, CEP120, CEP164, CEP19, CEP192, CEP295, CEP72, CERCAM, CERS3, CFAP126, CFAP45, CHCHD7, CHD1L, CHIC2, CHKB, CHODL, CHRDL1, CHRM4, CHRNA1, CHRNB2, CHRNB4, CHST2, CIC, CILP2, CISD2, CIT, CKAP5, CLEC11A, CLIC4, CLIP4, CLK2, CLPTM1, CMAS, CMIP, CNNM1, CNNM2, CNNM3, CNOT12, CNPPD1, CNTFR, CNTN2, CNTNAP2, COL11A2, COL18A1, COL4A5, COL4A6, COL9A2, COL9A3, COMMD2, COPG2, CORO2B, CPAP, CPD, CPE, CPLX2, CPNE7, CPT1C, CPZ, CRB1, CRB2, CREBBP, CREBZF, CRHR2, CRMP1, CRY2, CRYBA1, CRYGB, CSAD, CSF1, CSNK2A2, CTCF, CTIF, CTNNA2, CTNND2, CTXN3, CUL9, CUX2, CXADR, CXXC5, CYC1, CYFIP2, CYP26C1, CYP7B1, CYRIB, CYTL1, DAB1, DAB2IP, DAG1, DAPK3, DAPL1, DBNDD1, DBP, DCBLD2, DCLK2, DCP1B, DCTPP1, DDB1, DDIT4L, DDN, DDR1, DDRGK1, DDX19B, DEAF1, DGKD, DGKE, DHDH, DHRS13, DHX34, DIPK1C, DIRAS1, DISC1, DISP3, DLG1, DLG4, DLGAP3, DLL1, DMBX1, DMRT1, DMRT3, DMRTA2, DMTN, DNAAF3, DNAAF4, DNAAF5, DNAH5, DNAI7, DNAJB11, DNAJB4, DNAJB5, DNAJC13, DNPH1, DOCK11, DOCK3, DOK1, DOK6, DOLPP1, DONSON, DOT1L, DPP6, DPY19L2, DPY19L4, DPYSL5, DRAP1, DRAXIN, DSCAM, DUS2, DUSP4, DUSP5, DYNC2I2, DYRK1A, EARS2, EBF4, ECE2, ECHDC1, EDEM3, EDF1, EDN1, EFCAB5, EFCC1, EFR3B, EFS, EGLN1, EGR2, EGR4, EHBP1, EIF4ENIF1, EIF5B, ELFN1, ELMOD1, EMC10, EMC8, EMID1, EML1, EML3, EML5, EMX2, EN1, ENHO, ENO2, ENO4, ENTPD3, ENTPD5, ENTREP2, ENTREP3, EPHA10, EPHA4, EPHA8, EPHB1, EPHB6, EPN1, ERC1, ERC2, ERCC4, ERGIC3, ERH, ERMN, EXD1, EXOSC5, F8A1, FAABTP, FAIM, FAM120A, FAM120C, FAM131B, FAM162A, FAM167A, FAM171B, FAM181B, FAM184A, FAM193A, FAM222A, FAM8A1, FANCD2, FASTK, FAT1, FBRSL1, FBXL14, FBXL19, FBXO22, FBXO24, FBXO32, FBXO36, FBXO38, FBXO41, FBXO5, FBXW11, FBXW4, FBXW9, FCHO1, FCSK, FDX2, FEM1B, FEZF1, FGD6, FGF13, FGF16, FGF18, FGF9, FGFR2, FHIP1B, FHIP2A, FHIP2B, FHL3, FHOD3, FIBCD1, FKBP5, FKBP8, FKRP, FLOT2, FLRT1, FMN2, FN1, FN3K, FNBP1, FOXA1, FOXB1, FOXD1, FOXD3, FOXD4, FOXG1, FOXI2, FOXK1, FOXO3, FOXP1, FRA10AC1, FRAT1, FRAT2, FREM2, FRMD5, FRRS1L, FRY, FRYL, FRZB, FSD1, FXN, FXYD7, FZD10, FZD8, FZD9, G0S2, GABBR2, GABRA4, GABRB3, GAD2, GADD45A, GAL3ST3, GALNT1, GALNT10, GALNT11, GALNT16, GALNT2, GAREM2, GATA5, GATAD2A, GBX2, GCN1, GDF10, GDF7, GDF9, GEMIN4, GET4, GFRA4, GGN, GGT7, GHRH, GJA3, GJD3, GKAP1, GLIS3, GLT8D1, GLTP, GMEB1, GNA12, GNAI2, GNAO1, GNAZ, GNB1, GNG10, GNL3L, GNPAT, GON4L, GPATCH3, GPR153, GPR162, GPR27, GPR61, GPR83, GPRC5B, GPRIN1, GPS2, GRB14, GREB1L, GRIK4, GRIK5, GRIN2A, GRIP1, GRK2, GRK3, GRM2, GRM3, GRM4, GRM7, GSC2, GSK3A, GSTCD, GSTP1, GTF2IRD1, GUCY1A1, GUK1, GXYLT2, H1-3, H1-4, H2AC11, H2AC4, H2AC6, H2AC8, H2AZ2, H2BC12, H3-3A, H4C16, H4C4, HAP1, HCK, HCN1, HCN2, HCN3, HDAC4, HDAC6, HDGF, HECA, HECTD2, HELQ, HELZ, HEMK1, HES3, HES5, HESX1, HIC2, HID1, HIGD1A, HIPK1, HIRA, HK2, HMG20B, HMGCLL1, HOGA1, HPS1, HR, HS6ST1, HSD17B14, HSD17B8, HSDL1, HSF2, HSP90B1, HSPA4L, HTR1F, HTT, HUNK, HYDIN, HYI, HYPK, IBA57, IBTK, ICE2, ID4, IDNK, IER3IP1, IFT25, IFT43, IFT88, IGLON5, IGSF21, IGSF9, IGSF9B, IKBKE, IKZF2, IL17RA, ILDR2, INA, ING1, ING5, INHA, INPP5J, INSIG1, INTS11, INTU, IPO5, IQCC, IQSEC2, IRF2BPL, IRS4, IRX1, IRX3, IRX4, IRX5, IRX6, ISL2, ISM1, ITGA6, ITGB8, JAG2, JAM2, JPH3, JSRP1, JUND, KALRN, KANK1, KBTBD13, KCNA2, KCNC3, KCNG1, KCNG2, KCNH4, KCNH5, KCNMB4, KCNN2, KCNQ2, KCNS1, KCNT1, KCTD2, KDM4B, KDM5B, KHDRBS3, KIF13A, KIF19, KIF21A, KIF3B, KIRREL3, KIT, KLC2, KLF13, KLF16, KLF3, KLHDC1, KLHDC8B, KLHL14, KLHL21, KLHL3, KLHL35, KLK8, KMT2B, KNTC1, KRABD3, KRCC1, KREMEN2, KRT1, KRT28, KRT5, KY, L3MBTL2, LACC1, LAGE3, LARGE2, LARP1, LARP6, LARS2, LAX1, LDB3, LDHA, LDLR, LEMD1, LFNG, LGI2, LGR4, LHFPL4, LHPP, LHX2, LHX5, LIN28A, LLPH, LMLN, LMO1, LMOD1, LMTK1, LMTK2, LMX1A, LMX1B, LONRF1, LOXL2, LPAR2, LRATD1, LRGUK, LRP8, LRRC10B, LRRC23, LRRC36, LRRC4, LRRC42, LRRC56, LRRC7, LRRC8B, LRRC8C, LRRC8D, LRRFIP2, LRRN1, LRRTM1, LRRTM3, LRRTM4, LSM12, LSM4, LSM6, LTBP1, LTN1, LTO1, LY6H, LYPD2, MACF1, MACROD2, MADD, MAFG, MAGEL2, MAN2A1, MANBAL, MANEAL, MAP1B, MAP2, MAP3K9, MAP4K3, MAP4K4, MAP6, MAPK10, MAPK11, MAPK12, MAPK8IP1, MAPK8IP2, MAPKAP1, MAPKAPK5, MARK2, MASP2, MAST3, MAST4, MATN2, MAZ, MBLAC2, MC1R, MCF2L, MCHR1, MCM9, MDGA1, MDP1, ME3, MECP2, MED10, MED12, MED13, MEGF11, MEX3D, MFNG, MGAT5B, MIA2, MIER2, MIF, MIPOL1, MKNK1, MKRN2, MMP11, MMP15, MMS22L, MND1, MNX1, MOB2, MOBP, MORN2, MPG, MPP2, MPPED1, MPST, MRPL52, MRPL54, MRPS21, MRPS27, MRPS30, MRTFA, MSH3, MSH6, MTA1, MTCH1, MTCL1, MTCL3, MTSS1, MUTYH, MYCL, MYH6, MYH7, MYH9, MYL4, MYLK, MYO10, MYPOP, MYRFL, N4BP1, NAA30, NADK, NALF2, NANP, NAP1L3, NAPEPLD, NAT14, NATD1, NAV1, NBEA, NCAN, NCKIPSD, NCOA1, NCOA3, NCOR1, NDOR1, NEBL, NECAB3, NEDD4L, NEDD8, NEFH, NEK2, NELL2, NEUROG2, NFAM1, NGEF, NHSL1, NIBAN3, NIM1K, NKD1, NKX2-2, NKX2-3, NKX2-4, NKX2-5, NKX3-1, NKX6-1, NLGN2, NLGN3, NLRP6, NME2, NMUR2, NOD2, NOL9, NOTUM, NOVA2, NPAS1, NPAS3, NPDC1, NPEPL1, NPEPPS, NPFF, NPNT, NPTX1, NPTX2, NPY, NR6A1, NRBP1, NRG3, NRIP3, NRTN, NRXN2, NRXN3, NTN1, NTN4, NTRK3, NUAK2, NUBPL, NUDT15, NUP153, NUP188, NUP205, NUP210, NUPR2, NYAP1, ODAD4, ODF2, OGDHL, OLA1, OLFM1, OLFML2A, ONECUT2, OPRL1, OSBP2, OSBPL5, OTOP3, OTUD4, OTUD7A, OTX1, P2RY1, PACS2, PAIP1, PAK1, PAK3, PALLD, PAM, PAMR1, PAPPA, PAQR4, PAQR6, PARD3, PARD6A, PAX2, PAX5, PAX6, PAX7, PAX8, PAX9, PAXBP1, PBX4, PCBD2, PCDH8, PCDHGA2, PCLO, PCMTD2, PCNX1, PCSK1, PCSK1N, PCSK9, PCYT1B, PDCD4, PDE10A, PDE1A, PDE1B, PDE4C, PDGFA, PDIK1L, PDPK1, PDPR, PDS5A, PDZD2, PDZRN4, PEAK1, PEX5L, PFDN2, PFKL, PFN2, PGAP2, PGAP4, PGBD5, PGP, PHF10, PHF20, PHF20L1, PHF21B, PHF3, PHLDA1, PHLPP1, PHYHIPL, PI4KA, PIAS3, PIGB, PIGQ, PIGT, PIGV, PIH1D1, PIK3R1, PIM3, PITHD1, PITPNA, PITX1, PKN2, PKP1, PLA2G7, PLBD2, PLCB3, PLCB4, PLCD4, PLCE1, PLCH1, PLCH2, PLCL1, PLD5, PLEKHA5, PLEKHG1, PLEKHM1, PLPP3, PLPP7, PLPPR1, PLPPR2, PLS3, PLXNB1, PLXNC1, PM20D1, PMPCA, PMVK, PNCK, PNLIPRP2, PNMA8B, PNRC1, POF1B, POFUT2, POGLUT3, POLD1, POLM, POLR2I, POLR2J, POLR3A, POMGNT1, PON1, POPDC1, POU3F2, POU4F3, POU6F2, PPFIA1, PPFIA4, PPL, PPM1E, PPM1L, PPM1M, PPP1R12C, PPP1R13L, PPP1R14B, PPP1R16B, PPP1R1A, PPP1R1B, PPP1R2, PPP1R26, PPP1R35, PPP1R3D, PPP1R3G, PPP2R5A, PPP3CC, PPP4R2, PRELID2, PRELID3A, PREX1, PRIMPOL, PRKAG2, PRKAR1B, PRKCE, PRKCI, PRKCQ, PRKD1, PROK2, PRR15, PRR36, PRRC2B, PRRT2, PRRT3, PRSS27, PSEN2, PSIP1, PSMA8, PSMC3IP, PTCH2, PTCRA, PTGDR2, PTN, PTPN11, PTPN13, PTPN14, PTPN5, PTPRG, PTPRM, PTPRN2, PTPRZ1, PURB, PYY, RAB11FIP1, RAB11FIP2, RAB11FIP3, RAB11FIP4, RAB33A, RAB35, RAB40C, RALGAPA1, RALGAPB, RALGPS2, RALYL, RANBP1, RANBP9, RAPGEF2, RAPGEFL1, RASA2, RASL10B, RASSF10, RASSF2, RAVER2, RAX, RB1, RBCK1, RBFOX3, RBL1, RBM11, RBM24, RBM46, RCAN1, RCAN2, REEP1, REEP2, RELA, RELB, RELN, REST, RETREG2, REV1, REXO2, RFC5, RFX1, RFX2, RFX4, RGMA, RGS20, RGS6, RGS7, RGS9BP, RHBDD3, RHOA, RHOBTB2, RHPN1, RIBC1, RIC3, RIMBP2, RIMBP3, RIMS1, RIMS3, RING1, RINT1, RIPPLY2, RIPPLY3, RLBP1, RLN1, RMND5A, RNASEH1, RNASEH2B, RND1, RNF111, RNF126, RNF145, RNF149, RNF168, RNF32, RNF43, RNF44, RNF7, RNPEPL1, ROBO3, ROMO1, RPH3AL, RPL21, RPL27A, RPL36, RPL37A, RPLP2, RPP25L, RPRM, RPS10, RPS21, RPS23, RPS29, RPS9, RRAGD, RSF1, RSPO4, RTF1, RTL4, RTN1, RTN2, RTN4RL1, RTN4RL2, RUFY3, RUNDC1, RUNDC3B, RWDD1, RXRB, RYK, RYR1, S100PBP, SACK1A, SALL1, SALL2, SALL3, SAMD1, SAMD10, SAMD4B, SAP30L, SBNO2, SCAF1, SCAND1, SCD, SCG5, SCN5A, SCRN1, SCUBE2, SCX, SCYL1, SDHAF3, SDK1, SDR39U1, SDSL, SEMA3D, SEMA4F, SEMA5B, SEMA6C, SENP2, SENP6, SERGEF, SERINC2, SERINC4, SERINC5, SERP2, SETX, SEZ6, SFXN1, SGPP2, SGSM1, SGTB, SH3BGR, SH3RF3, SHANK1, SHANK2, SHH, SHISA2, SHISA8, SHQ1, SHROOM3, SIDT1, SIM2, SIPA1L1, SIPA1L3, SIRT1, SIX3, SIX6, SKAP1, SKI, SKIC2, SKOR1, SLAIN1, SLC12A2, SLC12A8, SLC12A9, SLC15A2, SLC16A3, SLC18A3, SLC1A7, SLC20A2, SLC22A23, SLC24A5, SLC26A1, SLC26A5, SLC26A9, SLC27A4, SLC2A5, SLC30A10, SLC30A9, SLC35E1, SLC35F1, SLC38A11, SLC45A4, SLC46A1, SLC48A1, SLC49A4, SLC4A4, SLC4A8, SLC52A2, SLC6A1, SLC6A11, SLC9A9, SLIT1, SLITRK4, SLITRK5, SLK, SMAD4, SMAP1, SMC5, SMG6, SMG9, SMIM12, SMIM3, SMTNL2, SNAP91, SNRPG, SNTG1, SNTG2, SORCS3, SORL1, SORT1, SOSTDC1, SOX1, SOX14, SOX2, SOX21, SOX3, SOX30, SP2, SP5, SP7, SP8, SP9, SPA17, SPAG8, SPAST, SPATA13, SPATS2L, SPEG, SPG11, SPINK2, SPIRE1, SPO11, SPPL2A, SPPL3, SPRED3, SPRY1, SPTAN1, SPTBN2, SPTLC3, SRCIN1, SRGAP3, SRMS, SRP14, SRPRA, SRRM3, SSX2IP, ST3GAL6, ST8SIA3, STIMATE, STK32B, STMN3, STOX1, STX1B, SULT2B1, SULT4A1, SUN1, SURF6, SUSD4, SVBP, SVOP, SWI5, SYBU, SYN1, SYN3, SYNE2, SYT17, SYT6, SYTL2, SZT2, TAC1, TADA2B, TAF10, TAF4, TAFA1, TAFA2, TAL2, TAS1R3, TBC1D10B, TBC1D13, TBC1D22A, TBC1D8, TBCB, TBL2, TBX1, TBX10, TCEAL1, TCERG1L, TCF21, TCF25, TCF7L1, TCP11L1, TCTN1, TDRD7, TDRKH, TECPR1, TECR, TEF, TENT4A, TESK1, TEX26, TFPT, THBS1, THBS3, THBS4, THRA, THSD4, TIAM1, TIMM17B, TJP1, TJP2, TLE2, TLK1, TLK2, TLN2, TLR6, TLX1, TM9SF3, TMCO6, TMEM121, TMEM121B, TMEM132D, TMEM132E, TMEM138, TMEM141, TMEM14C, TMEM163, TMEM169, TMEM179, TMEM183A, TMEM198, TMEM229B, TMEM234, TMEM237, TMEM248, TMEM253, TMEM255A, TMEM259, TMEM38B, TMEM63B, TMEM80, TMEM87A, TMEM91, TNC, TNFRSF18, TNFSF13B, TNKS, TNNI1, TNNI2, TNNT2, TNRC6A, TNRC6C, TOMM22, TOMM70, TOP3A, TOPBP1, TOR1A, TOX2, TOX3, TPBG, TPGS2, TPR, TPRN, TPST1, TPT1, TRABD2B, TRAK1, TRAPPC6A, TRAPPC9, TRERF1, TRIAP1, TRIM27, TRIM37, TRIM59, TRIM71, TRIOBP, TRMT112, TRPC1, TRPC5, TRPM2, TSG101, TSPAN13, TSPAN2, TSPAN5, TSPOAP1, TSSK6, TTC17, TTC39C, TTC9B, TTLL9, TTN, TUB, TUBB2A, TUNAR, TUSC2, TXNDC11, TXNDC15, TYRO3, TYW1, UACA, UBAC2, UBE2C, UBE2E2, UBE2J1, UBE2Q1, UBE2QL1, UBIAD1, UBL5, UBR3, UBR5, UBXN4, UCHL1, UFC1, UGDH, ULK3, ULK4, UNC13A, UNC13B, UNCX, UPF1, UQCC2, URB1, URB2, URI1, USH1C, USP12, USP51, USP7, VAPB, VAV2, VAV3, VCF1, VCPKMT, VKORC1L1, VPS18, VPS36, VPS54, VRK2, VSTM2B, VSTM2L, VWA2, VWA3A, WAC, WASF2, WASHC1, WDR19, WDR76, WDR81, WDR90, WDTC1, WEE1, WHRN, WNK3, WNK4, WNT1, WNT3A, WNT5B, WNT8B, WNT9A, WRNIP1, WSCD1, WWC1, WWC2, XKR6, XPO7, XXYLT1, YARS2, YTHDC1, YTHDF1, YY1, ZBTB25, ZBTB42, ZC3H12A, ZC3H7B, ZDHHC16, ZDHHC18, ZDHHC4, ZFAND2B, ZFAND4, ZFHX2, ZFP82, ZFYVE27, ZFYVE28, ZGRF1, ZIC4, ZMIZ2, ZMYND8, ZNF106, ZNF18, ZNF219, ZNF292, ZNF512B, ZNHIT2, ZNRF3, ZPR1, ZSCAN18, ZSWIM5, ZSWIM6, ZXDA, ZXDB
Column: pnas.2212578120.sd16.xlsx-c7_expression-GENE
Caption: Dataset S16 (XLSX)  Click here for additional data file

Genes (18): CDK2AP1, ERH, H2AC11, H3-3A, HDGF, HSP90B1, LDHA, MIF, PFKL, PIGQ, RANBP1, RPL21, RPL37A, RPS23, RPS29, RPS9, SNRPG, TPT1
Column: pnas.2212578120.sd16.xlsx-c7_expression-Unnamed_8
Caption: Dataset S16 (XLSX)  Click here for additional data file

Paper: PMC9963983 (part 2 of 4)
